Paper: PMC7767460
Gene lists read by software from the paper's tables and supplementary files (Rummagene). Names were converted to human gene symbols, whatever the organism studied; row order is not kept.

Column: cancers-12-03867-s001.xlsx-Table_S1-Unnamed_0
Caption: Click here for additional data file
Genes (8): CDH1, LINGO2, NFIA, OTUD7B, SEC22C, VAMP3, VIM, ZEB2

Column: cancers-12-03867-s001.xlsx-Table_S2-Unnamed_0
Caption: Click here for additional data file
Genes (6): LINGO2, NFIA, OTUD7B, SEC22C, VAMP3, VEGFA

Column: cancers-12-03867-s001.xlsx-Table_S4-mRNA
Caption: Click here for additional data file
Genes (17): AHCYL2, CRTAP, ENTPD1, F11R, IFFO2, IP6K1, KCTD15, KLF8, LINGO2, NFIA, OTUD7B, RAB43, RABGAP1L, SEC22C, SEMA6A, VAMP3, ZBTB20

Column: cancers-12-03867-s001.xlsx-Table_S8-Transcript
Caption: Click here for additional data file
Genes (29): AHCYL2, BAP1, CDH1, CRTAP, ENTPD1, F11R, GAPDH, HPRT1, IFFO2, IP6K1, KCTD15, KLF8, LINGO2, MET, MITF, NFIA, OTUD7B, RAB43, RABGAP1L, SEC22C, SEMA6A, SMIM45, SRF, TYR, VAMP3, VEGFA, VIM, ZBTB20, ZEB2
